Source: Rummagene, which extracts columns of genes from supplementary tables. Genes are given as human symbols even where the study used another organism, and not in the table's order.

Genes (6): APAF1, CASP2, BAK1, BBC3, CASP3, BAX
Column: main.nxml--Target_gene
Caption: ECH (Table 1) or DEB (Table 2) and for HUVEC cells treated with DEB (**Table 3**)  Results from comparative CT tests for HUVEC cells treated with DEB under conditions that maximize apoptosis and minimize necrosis (0.05 mM DEB for 24 h)APAF-1CASP-9CASP-8BAXCASP-2PUMACASP-3BAK1

Paper: PMC5998169
